Gene lists read by software from the paper's tables and supplementary files (Rummagene). Names were converted to human gene symbols, whatever the organism studied; row order is not kept.

Genes (25): MSX2 AHSG MMP2 SPP1 TNFRSF11A BMP2 VDR RUNX2 CYP24A1 ADAM17 MMP9 CYP27B1 BMP4 BMP7 CALU MMP1 TNFSF11 KL BGLAP MGP TIMP1 LPA TNFRSF11B MSX1 MMP3
Column: Data_Sheet_1.docx-0-Gene
Caption: from all 2,445 CKD cases and 559 controls. Seventy-nine SNPs located in twenty-nine genes (**Supplementary Table S1**)  Click here for additional data file

Genes (11): SPP1 CYP24A1 TNFSF11 BGLAP ADAM17 BMP2 TNFRSF11B MMP2 TIMP1 AHSG TNFSF10
Column: Data_Sheet_1.docx-1-Gene
Caption: from all 2,445 CKD cases and 559 controls. Seventy-nine SNPs located in twenty-nine genes (**Supplementary Table S1**)  Click here for additional data file

Genes (12): MMP1 AHSG MMP3 SPP1 VDR KL BGLAP MMP2 CALU BMP2 RUNX2 TNFRSF11B
Column: Data_Sheet_1.docx-1-Gene_1
Caption: from all 2,445 CKD cases and 559 controls. Seventy-nine SNPs located in twenty-nine genes (**Supplementary Table S1**)  Click here for additional data file

Genes (12): TNFSF10 VDR MMP9 KL TNFSF11 CYP24A1 SPP1 MSX2 TNFRSF11A BMP4 BMP7 RUNX2
Column: Data_Sheet_1.docx-1-Gene_2
Caption: from all 2,445 CKD cases and 559 controls. Seventy-nine SNPs located in twenty-nine genes (**Supplementary Table S1**)  Click here for additional data file

Genes (8): CYP24A1 KL VDR MGP BGLAP TNFRSF11B SPP1 MMP3
Column: Data_Sheet_1.docx-3-Gene; fgene-10-00118.nxml--Gene
Caption: from all 2,445 CKD cases and 559 controls. Seventy-nine SNPs located in twenty-nine genes (**Supplementary Table S1**)  Click here for additional data file

Paper: PMC6399120
